Paper: PMC13720041
Gene lists read by software from the paper's tables and supplementary files (Rummagene). Names were converted to human gene symbols, whatever the organism studied; row order is not kept.

Column: 41420_2026_3310_MOESM1_ESM.docx-3-Gene
Genes (9): A2M, ATP1A1, C4B_2, CALR, CAP1, FKBP4, MDH2, P4HA1, YARS1
